Paper: PMC8923073
Gene lists read by software from the paper's tables and supplementary files (Rummagene). Names were converted to human gene symbols, whatever the organism studied; row order is not kept.

Column: KVIR_12_2000689.nxml--CMV_Bait
Caption: encode either the full-length or partial region of the human SUMO E3 ligase PIAS3 (**Table 2**)  Interactions detected in the Y2H screening of HCMV UL44 against the human fetal brain cDNA libraryUL44PFAAP5PIAS3RANBP9SRISAMM50TDGUBE2I
Genes (7): N4BP2L2, PIAS3, RANBP9, SAMM50, SRI, TDG, UBE2I
